Paper: PMC11817398
Source: Rummagene, which extracts columns of genes from supplementary tables. Genes are given as human symbols even where the study used another organism, and not in the table's order.

Column: foods-14-00517.nxml-Table_2-Target_Gene
Genes (5): SOD1 HMOX1 CAT GAPDH NQO1
